Gene lists read by software from the paper's tables and supplementary files (Rummagene). Names were converted to human gene symbols, whatever the organism studied; row order is not kept.

Genes (1728): SMIM29, ALPG, TDG, RIC8A, PLK2, GCNT4, ZNF678, DROSHA, CLIP2, SMG8, RRP9, ADSL, IKBIP, UGT1A1, CD83, MAPKBP1, IRF7, ZBTB24, CERK, DPF1, C11orf68, LYPD3, DRD4, MTARC1, FOSL1, GPRIN1, NDUFAF4, DOHH, BTBD7, C11orf98, EPHA4, TUBB, ATXN2, RLIM, PTPDC1, FLYWCH1, THAP9, DDX60, STK17A, CDC37, KIF21B, SRM, UBE2T, TRMT1, ZNF841, TMEM132A, UTP14A, PCNT, MRPL52, SAFB, AMER1, CRIM1, SLC20A1, LBR, DKC1, CEP162, KRT81, ADARB1, CITED2, MAP3K5, BRD3OS, DNAJC11, CCNL1, FCF1, EID2, CLIC3, STRBP, SLC31A2, SCO2, PLCXD2, TIMM22, ALPI, SEMA4D, NOP14, RTKN, COPA, PRR14L, SF3B4, PDCD5, DCUN1D5, PPP1R12B, BOD1, NOLC1, CRABP2, IGF2, ELP2, UBAP2L, CSTF2, COL17A1, RP2, BBC3, H2AC21, PADI1, DUSP4, NUDT15, ABRACL, FABP5, RUMY3, EGLN3, DESI2, HNRNPAB, TEDC2, JPT1, ATAD3A, JOSD2, ERP27, PLA2G6, CALR, ARHGAP10, ANKS1A, SPTB, NUP42, RUMY2, TRIQK, CDK1, TIGD5, ZC3H4, H2AX, DKK1, WDR81, POP7, LAT2, KLHL18, ADM2, C21orf58, DPF2, RFT1, TMEM177, TRIM38, EPOP, MTAP, ROBO3, DBNL, CEP128, TTC4, MDN1, IPO9, BRD3, DNMT3B, TOP2A, CIAPIN1, NUCLEOLIN, WDR54, POLR3K, TIMM9, KNOP1, PNPLA6, NOTCH2, LBH, LCOR, RPTOR, ZFYVE26, EFEMP2, NDUFB9, SCO1, KCNJ4, GPATCH4, POLDIP3, DOT1L, RARS1, PDGFRA, PSME3, STX1A, MYL7, ACLY, KDM6B, SAPCD2, ISG20, MXD1, SPDL1, SYTL3, EIF4A1, OTULINL, MARF1, RSL1D1, CMSS1, BICD1, STK11, ZNF697, ZNF584, TLE3, HRAS, MRS2, CALD1, DNAJB9, RRAS, BAG1, APC2, USP38, DFFB, IMPDH2, NOC2L, ARPC4, MAP1B, STK25, LPCAT1, FASTKD3, RSU1, FXN, RBM28, OXNAD1, TELO2, RSRC2, FDFT1, SOCS2, HIRA, CARS1, HSPE1, NDUFAF2, RPS19BP1, SKAP1, PRRT2, LYAR, GATAD2B, HSPG2, NUP155, EIF2S3B, ADAM17, WDR5, CES1, DCAKD, THRA, ID3, EFNB2, MAP4K5, CAPRIN2, CLN6, PRPF38A, EIF4A2, SLC2A3, FOXK1, SLC52A2, THAP1, ZNF823, ZNF239, BCL10, SHARPIN, LTV1, MSH5, PRELID1, MRPL16, CST2, TRMT112, AKAP1, KRTAP2-3, IRF8, NOC4L, CYTH3, ZNF341, GFPT1, LEPROTL1, VSIG10, RTN4IP1, RPL26L1, FDXR, SRRM2, STARD4, SELENOK, HSPBP1, MIOS, KPNB1, FRMD6, GMFB, XRCC3, SRSF2, NCR3LG1, TCP11L2, NUP88, TPCN2, PRPF19, TCEANC2, BRCA1, KMT5A, MEN1, HMGN5, SPATA2L, WDR1, NABP1, PABPC4, XPOT, IL24, TRMT61A, RPUSD2, NUP188, CRIP1, PANK4, LRRC4B, MIER2, IGFBP6, INAFM1, EPPK1, NAT10, CCDC137, MRTO4, CCND1, RPP38, PAQR5, KRI1, FLAD1, DAGLB, CEL, NPM1, SBSN, CAD, CKAP5, BCCIP, RAD51C, RFXANK, MPZL3, UNC13D, PLD6, EXOSC2, TIMM21, FKBP1C, FBXO10, EDAR, ADAT3, FDX2, ITGA7, MTHFD1, IL10, SLC4A2, PAK4, ZW10, RAPGEF3, MAX, BCL9L, NECTIN4, STOML2, VIL1, PIM3, MCM4, CDKN1A, CEP152, C18orf54, SACK1G, AOPEP, RECQL4, TXNIP, SMIM12, NAXE, STS, ANXA8L1, KIFC1, NHERF1, FGD6, HPDL, GPC4, ZNF488, BOK, LRRC8A, GLUD2, FGFR2, PPM1K, EIF4G1, ZMAT3, ERCC8, RAD51D, GPR153, FLG2, TAGLN, PPFIA3, FAS, SP1, SMCR8, VAPB, AIMP2, MSMO1, SSTR5, HSDL2, GNRH1, COL4A1, CORO6, ZNF329, ABLIM3, TACO1, SALL4, SESN2, EPHA2, GINS2, PSRC1, ICMT, RNFT2, FOSB, PPP1R26, APOE, MCL1, BCS1L, KIF3A, FUT4, MICA, DPM3, BMS1, WDR27, KIF2C, CPPED1, RUMY4, POLR1E, BTBD2, H2AJ, RHBDD3, RRS1, MRPS9, TRIP10, HPS6, EMSY, CEBPB, NID1, TBL3, SYNCRIP, TRUB2, FAM135A, OSBP, NOL6, HSPA5, LIAS, ZNF143, PDCD11, ZC3HC1, MRPL38, SIX4, ESS2, UCHL5, PTTG1, TNKS, DPP3, RPL7L1, TMEM141, COMTD1, UTP3, AMN1, KLHL5, AIRIM, SIGMAR1, HS3ST6, CLDN6, ZBED6, DRAM2, ZBED2, MYC, TIMM8A, OASL, RIOX1, CDK2AP2, PITX1, CLSPN, ZNF524, MATCAP1, DOC2A, NCAPD2, UTP11, DIAPH2, CHCHD10, CEP85, UBE2S, CACTIN, SNAI1, JDP2, FAM169A, CNIH1, TAFA3, CCNG2, CITED4, UBE2G1, RGS8, HYOU1, APOA2, WDR46, EXOSC5, NAA80, HSP90B1, ULK1, RRP12, PSMG1, BYSL, MANF, HEATR1, TFIP11, SPIN4, KLHL30, KYAT1, UBE3C, MRPS17, TBL1X, SF1, CENPI, TOMM5, ABCF2, HRNR, APEX1, SOWAHB, C1QTNF12, TRMT61B, MAK16, RSAD2, TNFRSF10B, PSAT1, CCT5, KIF18A, TNFRSF25, IMP4, GGCT, PAK1IP1, NFE2L1, DNAAF2, ITPRIP, PSG5, C9orf85, RADX, FOXO3, ADGRF4, ACOT1, CEBPG, ACER2, PSMA3, PEX3, SLC25A13, NLRP7, FAM151A, SPANXN3, ATP5MC3, NDUFAF7, NR4A1, NOL10, RPP25, TIMM8B, HNRNPU, SHQ1, PITPNC1, PRKAB2, STARD7, GOT1, CACNG6, PHF21A, ZNF672, MARS2, CDAN1, IFIT2, SUPT16H, NDUFB11, SLC27A4, CDC45, POGLUT2, NMRAL1, E2F4, TAOK2, DDX19A, EXOC4, ATP13A1, UBASH3B, RAC3, SPANXC, NEK4, ASAP2, TMEM45B, ADAT1, GOLPH3L, TOLLIP, DDX52, PFAS, ATP13A3, CDSN, GYS1, ARHGEF2, ZNF142, COX16, NUP160, RGPD2, PIAS1, CYCS, YWHAQ, POLE2, AIF1, PELP1, ATAD3B, PYCR3, WFDC3, ATXN7L2, DDB1, AGER, SLC7A7, U2SURP, HIGD1A, RBCK1, GINS4, SLF1, FAM193B, NAA10, SLC22A23, UPK3BL1, HERPUD1, ACYP1, ERMP1, CD24, ADSS2, ABCF1, UACA, CEP57L1, MRPS11, PREB, CIPC, FTH1, GDF15, MYNN, AKR1C2, DCTPP1, PLBD2, NUDT22, RAB35, RDM1, RBM19, MFAP3L, FLG, COQ8A, SLC7A6, TTC5, NOCT, ADORA2A, TRIR, GCSH, SLC35F6, UHRF2, LMBR1L, MITF, MINDY3, UTP6, EBNA1BP2, SLC25A19, S1PR2, FOXRED2, HBEGF, GSKIP, U2AF2, ZC3H14, THRB, BIRC7, NKAIN4, IL10RB, RPF2, RPL36AL, IGSF9, DPH2, GRWD1, PAN2, NIP7, FAM110A, DLST, LYSMD2, GTF2H4, H1-10, DLC1, H1-0, PIGA, CUL4A, SLC19A2, CHTF18, ONECUT2, MT2A, GTPBP4, ASCC3, IFIT3, KCND1, OPN3, CHI3L1, DHX33, PIM2, HMOX2, UAP1, NIPA2, CEPT1, MIDN, CD22, TM2D2, RAPGEF6, TKT, AHCTF1, FBXL6, EGR1, NME1, ERFL, GADD45B, PSG1, AEN, URB2, DDX31, PDCL, ZNF337, URB1, CTNS, FRMD4B, DICER1, MRPL21, S100PBP, KRT86, INPP5D, CENPO, ARMC6, HDAC5, CTR9, MAPK15, ZNF544, NR1D1, AP3M2, NUDT5, TRPM7, SYDE1, DMRT1, PIM1, CCDC9, POLR3H, CHD7, CEP76, PNPT1, MOCS3, KIF26B, RNF168, LNX1, HBP1, USB1, BCAS2, PHLDB2, TMEM179B, TMEM143, LRRC45, ACKR2, SUB1, TRRAP, NUDT2, H3-5, UBC, FOXO6, TOMM40L, MACROH2A1, BICD2, RAD54L, ARL5B, HES2, HGH1, PARD3, TMEM156, TBCCD1, TIMM23, TLCD1, ZBTB32, CREB5, HOXC13, MAEA, GLUD1, NUP85, NOP16, MED13, C20orf144, ATP5MF-PTCD1, UTP4, ABTB1, EXOC5, DPYSL3, PUM3, SRRT, NPY4R, SURF2, FMNL2, PHLDA2, UPF1, AKAP5, ADISSP, GSPT1, ACVR2B, GDA, TMEM50B, PPP2R3B, PXK, GOPC, VANGL2, APOBEC3B, CDK6, UMPS, CDC27, SETD7, TERF2IP, MYO1E, PCNX4, MYBBP1A, SURF6, ZHX3, MPV17, CDC25B, RHBDD1, CNNM2, PSMC3, PDSS1, DOC2B, AIP, CPOX, CINP, COA4, ISG20L2, VSIG10L, IRF6, STT3B, MUC13, MORC3, RDH10, SNX22, NUP62, LAGE3, TEX10, LYPD6, IGF2BP3, LACC1, BRCA2, CALB2, DLL4, RC3H1, CELF1, CD276, PAPOLA, EIF4EBP1, INSIG1, PDCD6, COPS3, CNTNAP2, NOL12, YLPM1, SSBP1, UBALD2, CD55, WDR18, EMC9, FAM220A, LY6G6C, KLHDC4, TFDP1, FZD4, CDC42BPB, TOR1AIP2, SLCO4A1, PPP1R18, CCT3, SPANXA2, TEDC1, HEG1, MAPKAPK3, PSPH, RHBDL1, AURKAIP1, EMC1, MRPS25, RPUSD1, GMPS, CDX2, E2F7, HS1BP3, REXO4, MYEOV, STXBP6, METTL25B, GTF2E1, TUBB2A, MYO1B, GDAP1, DHODH, ZNF550, SPOUT1, FLVCR2, RASL11A, SF3A3, MFSD12, HTRA2, AFG2B, MYL9, UBL7, NR2F1, DIPK1A, MYH4, CEACAM6, MTA2, FBXO5, DHPS, SPAG9, SYTL2, ZNF609, NSUN2, PFDN6, KIF24, ABCB6, CALM3, PTPN14, AOC2, TMEM203, TNS4, WARS1, SH2D3A, CCNA2, CEACAM18, FTCD, SMIM13, LRATD1, RPS6KB2, TMX1, SUSD2, ICE1, SPAG5, RPUSD4, EFTUD2, TRIM22, CPLX1, ESCO2, LDLR, PPARGC1B, FBXL16, RCL1, PACC1, ASXL2, DDX55, ZC3H18, DDX28, PLAUR, DUS2, SGTA, OTUD1, IRF2BPL, SF3B6, NNMT, FUS, KLHL11, PTRH1, EIF5A, CSTF3, SMAD6, JUNB, UPP1, LSM4, RBMXL1, THOC5, PSG4, GPN2, ABI2, GCLM, ATP5PB, NOP56, SRCIN1, SPATA33, AMBRA1, SMAD7, SARS1, UNC5B, COMMD5, TERT, ABHD17A, PSG6, OLR1, SNRNP25, DAB2, MCIDAS, TRABD2B, SEC14L1, RUVBL2, MCUR1, RAI14, ZSCAN32, CRCP, SLC5A3, CLTA, KLHL17, ZNF184, GDPD3, DNAJB11, CHLSN, AARS2, XPC, CENPX, TTK, CDK5, MAMDC2, OCEL1, TARS3, EGR2, OTUB2, CDK10, CDH17, CCN2, ATP6V1D, NOP9, BCL3, CRKL, FLYWCH2, CPTP, RRP7A, NT5DC2, KAZN, UBE2H, CISD1, NEK2, ZNF593, CCNK, MIEF1, TCP1, IFI44, PI4K2A, CXCR5, CTPS1, PPP2R1B, METTL3, PRMT9, SPC24, PIDD1, PER1, RTCA, THAP11, NADK, NOTCH1, GRB7, N4BP1, MTRR, GCHFR, DDX21, PELI3, VARS1, RBM15, GEMIN5, TTL, ANTKMT, GGH, CARM1, ELOVL3, GEMIN7, GPR157, UBXN7, SDF2L1, ZNF165, IDI1, METTL27, DCAF4, GSTCD, DDB2, TTBK2, LLPH, DQX1, KAT14, HPGD, DGKA, PEAR1, EIF3B, DNAJC22, RIN3, DEFB103A, GTF2H1, SNAPC3, SLC7A11, FBXO46, TWF2, DSC2, AQP11, PUS1, ALOX5, IL17RA, MIEN1, WNT10B, IFRD2, METTL8, SIK3, MB21D2, PRR19, KLK14, PLCXD1, SNN, ENC1, DOK3, RELL2, RHOV, SELENOI, DUSP2, NME3, TMEM81, BORCS8, PSMG3, CCDC74A, ST6GALNAC3, COPS9, RRM2B, BACH1, SNAP47, SH2D5, TGS1, MOB3B, PLEKHH3, SAT1, TTF2, PIK3C2A, SMURF2, USP53, C1QBP, LSG1, WDR74, GZMB, LIG3, HADHA, FAM111B, RMI2, PLK3, GINS1, SLC25A32, LRRC47, PPP2R2A, CCDC86, CPSF3, ADA, PLA2G2E, EVI5, POFUT2, PLXNA2, TNNI3, DCUN1D3, APOBEC3H, FBXL20, HSPA4, FBXO22, TRAPPC2L, POLR3D, ABCB10, MTMR4, NDE1, EIF1AX, R3HDM2, STRIP2, LIFR, CDC42BPA, MICB, C22orf23, EZH2, RHEBL1, MTHFD2, INTS9, REPS1, SLC16A13, ZBTB5, SEMA5A, RHOU, APOD, DDX27, MRPL23, MLLT1, RNF24, SLC25A39, MTCL1, WDR55, GLRX5, TMEM92, DUSP10, NLE1, DIMT1, TMEM186, PPP3CA, CHAD, GEMIN6, FBXL18, PCSK5, EBI3, UBE3D, LRWD1, SKA3, SSBP3, RAD51, MFSD2A, PIGQ, PPM1M, SLC30A1, TMEM253, MPV17L2, NFAT5, TMEM8B, SLC5A6, HNRNPM, BDKRB2, NAB2, RBM14, IFI30, CATSPERQ, JMJD4, ITGB1BP1, ZNF670, CRELD1, MICU2, TNFSF9, EIF4A3, NOS2, ZWILCH, DGCR8, ODC1, KMT5C, COL13A1, TENM3, FAM86B1, ATP13A2, LCN12, IFRD1, PRDM2, PPRC1, C1orf122, CLUH, ATP6V0E1, JPT2, PTGS2, PHOSPHO1, MCM10, HES6, ATP6V0D1, PNO1, XPO4, NSUN5, TSPYL2, HCFC1R1, FARSA, RRP15, PRDM1, TBC1D24, SPRR2D, COBL, POP1, LYRM1, REXO2, ALOX12B, GPR50, RNF44, NAA50, SAMD4A, IARS1, RNF19B, DNAAF5, CDT1, EXO5, H3-3B, EME1, RASD1, POLR3E, SUGP1, MAP3K12, CLK2, DHX37, LAS1L, SRSF3, GNA12, C19orf81, THAP3, IGF2R, GGT1, PRKDC, TEAD4, RER1, EIF2S1, ALPP, APOL1, ZBTB34, PRF1, CBLB, AMD1, ATF3, KRT74, BTG3, SH3TC1, PRPF4, MACF1, YAE1, TMX2, CLP1, HEPH, ANXA8, XPO5, PUS7, TUBE1, KRTAP3-1, AP1S3, MSN, CCNE1, SH2D2A, KIF18B, PCK2, SARM1, NUAK2, TEX19, CACYBP, MRM2, MED12L, SPPL2A, HMBS, IER5, TESK2, CDCA5, CD274, CCDC18, VDAC2, BRF1, FXR1, CKS1B, PSG11, LTO1, PDE8B, KREMEN2, PARD6B, DBP, RAD51B, FUOM, DCP1A, POMT2, IER3, POLDIP2, NLGN2, IFIH1, LRR1, SIMC1, AARS1, PSG2, PRMT7, SGTB, LPCAT4, TMEM39A, POLR2I, WDHD1, HSPA9, HMGCR, RABEPK, BOLA2B, ASB6, PM20D2, FOXN2, YBX3, CST4, TRIP13, NOS1AP, TANGO6, ATOX1, SLC71A2, SAAL1, SCML1, DDX10, MCM3, FIGNL1, RGS16, ANP32A, COA7, NPPB, TBP, CBR3, TMEM33, CCNB3, EIF3A, MRPL4, MRPS12, EIF3I, IER2, EXOSC4, POLR3G, ADGRA2, MOGAT3, SYT7, HM13, WDR4, UQCC3, WDR3, DDX46, ZNF48, MATN3, PRRG1, TWNK, MARCKS, B3GALT6, TMEM70, GSTP1, ANKHD1-EIF4EBP3, ALDOC, STK4, MYOF, COL4A6, CHEK2, SSB, GRPEL2, EIPR1, SERPINB2, TIPIN, UTP20, PMAIP1, MAP6D1, PSMC3IP, BTG2, TRIB1, SNAI3, LRPPRC, OSER1, PRMT5, NAF1, ELOA, TRAF6, LRATD2, USP10, XPO6, RAB10, EIF3C, ERH, TMEM52B, AMH, SRSF1, GMPPB, SRGAP2B, PPAN, ATP9B, GTPBP1, RCCD1, POMT1, PPP1R15B, RMND1, UPK3BL2, SMTN, BOLA2-SMG1P6, ATG16L2, SPTLC2, ZBTB21, HJURP, ACTBL2, TAF1D, MRPL58, SNX17, PTGER4, MOSMO, BAZ1A, FHL3, C9orf72, SMC6, RASA3, TOMM22, MTMR11, POC1A, TTC27, ELL2, TMEM68, VPS53, UBE2C, UHRF1, ABHD6, KIAA0930, COASY, EIF5AL1, ZFP36, TRIM6, TCOF1, POLG, EDA2R, UGDH, WEE1, NOP2, FBXO8, HSF2BP, SLC1A3, PPM1G, POLR1A, AGTRAP, HAPSTR1, MTFR1, ALYREF, ANAPC1, RNF169, TICRR, ALDH1B1, CHD8, ABCB9, HSD17B10, FRMD8, PDF, JAGN1, SMG9, BIK, IFT56, RENBP, ABCE1, DLAT, ISG15, MAPK14, OSGEP, EML2, CERS5, PMS2, SAMM50, PHLDB3, DNAJB4, NR4A2, PPP6R3, ZNF692, SIM2, UGT1A6, MSANTD2, CARS2, GEMIN4, SEPTIN11, TXNL4A, ETV4, VIPAS39, SHC1, GARRE1, ATP6V1E2, MAMDC4, JMY, BOP1, QTRT2, DDX56, NAV2, CCNF, CUL1, KDM5C, GKAP1, GNAZ, CEP104, POLR2F, PREP, KLF10, ERRFI1, RIMKLB, FTSJ3, DESI1, DTYMK, PRSS35, LOXL3, SLIRP, POLD1, REN, SRSF8, DTL, CYB561D2, PSMD4, SSRP1, MANEAL, TXNRD1, DCP2, NOL9, HOXB9, PWWP3A, NOC3L, LRP3, GSDMA, NVL, CPT1C, FANCB, TBX6, CSRP1, MPIG6B, MZF1, LETM2, GLIPR2, ABCF3, IFIT1, ZC3H12A, GLRX2, GADD45A, ARID3A, NDOR1, MT1X, RITA1, MSRB1, NUFIP1, FASTKD4, SERTAD1, NASP, MRPL12, HSPA13, ZNF114, SENP3, PRXL2B, GEN1, ZNF37A, ARHGAP29, SAXO4, TSR1, PIGW, ZUP1, FIRRM, TXLNG, BRD2, RTN4RL2, SLC68A1, MKNK2, RUMY1, DNMBP, NUP35, MRPS6, SRGAP2C, API5, MED22, ASIC3, NCDN, VPS18, HMBOX1, TRIM27, CREG2, ASNS, LSM6, ZFHX3, TMEM250, WDR12, EXOSC7, ATRIP, TOMM40, RIOX2, DFFA, MUS81, FLNA, FANCA, GTF2B, GTF2H2, APEH, NEDD8, KGD4, SULT1A2, NCLN, TRIM5, CLDND1, PALM2AKAP2, AKAP10, CTU2, EIF2B4, DES, TIMM13, NAA40, MCM7, GET3, ELAC2, FEN1, LCE1E, C11orf24, TMEM158, NMD3, FARSB, VRK1, ALG3, CHAC2, EFNB1, SIVA1, MRPL20, TRAPPC12, SLC46A1, KAT6A, ETF1, IVL, DDX49, SEPTIN5, KLF9, PHB1, SLC26A6, ZNF805, ALKBH1, DHX9, ABCA12, SLC37A2, ZNF17, EIF1AD, FBXO30, SPRY4, KCNJ11, SUGT1, CCDC85B, NAA15, LURAP1L, APOL2, ZBTB7B, ORC5, CBS, PRKAR2A, RANBP1, CIDEB, AMT, OSBPL3, TCF20, SOWAHC, C19orf25, ICOSLG, CCNYL1, ADCY3, WDCP, IPO4, MCAT, TMEM201, TMEM41B, MATN2, VTN, WDR43, DDIT3, PITPNA, MYO18A, SLC36A1, TRAM1, CNTNAP1, ZC3HAV1L, PPIL2, INTS5, ACTB, PINX1, SORD, ARHGAP19, KPNA6, SPANXB1, PUDP, RFC2, PES1, GTF2H2C, ANAPC4, TTYH2, MAGEB6, MEIS3, CPA4, PRSS3, TNNT1, SLC38A9, KLHL15, KHK, EID3, PDIA4, AHSA1, TSR3, C4BPB, SULT1C4, CYGB, HMGB2, KRT6A, LRRC61, DDX1, AKR1C3, POLR3A, UPK2, ANKRD17, LETM1
Column: mbio.00655-22-s0003.xlsx-AE_CL_vs_pc_CL-p_value_and_FDR_0_05_AGSEBV_CL_vs_pc_CL

Genes (1729): TXLNG, DPM3, ZNF184, RMND1, CACNG6, TMEM253, SELENOK, CACTIN, GZMB, PLBD2, CD55, FDXR, MOSMO, PRR19, PNO1, EFTUD2, ADAT1, U2SURP, PCK2, UPP1, SMG8, CEPT1, EDA2R, FEN1, GLUD1, PIGW, ASXL2, LRRC47, ERMP1, DPF2, UNC5B, SNAI3, CCNYL1, UTP20, COBL, CHI3L1, EIF4G1, SPPL2A, NOL12, PSG1, TRRAP, BBC3, VIL1, CDT1, IL10RB, INTS5, AIMP2, NME1, TERF2IP, HOXC13, TIMM21, NAXE, LBH, MSH5, UNC13D, HMGCR, SSBP3, MPV17, SPANXC, IER2, TBC1D24, NDE1, GSPT1, PREP, CHAD, HOXB9, SNX17, RHOV, GEMIN6, ZNF805, MARF1, PMS2, POP1, ACTB, NAV2, HRAS, KIF18B, LETM1, NAA10, RNF19B, CISD1, GTPBP1, LPCAT4, TAFA3, E2F7, ABCF2, RNF44, SMIM12, GET3, NIP7, JUNB, ODC1, ZMAT3, GPN2, DLC1, DESI1, MAMDC4, TWNK, MRPS9, LYSMD2, CDK6, ID3, UBAP2L, CEBPG, CCNE1, OXNAD1, CDAN1, SURF6, PES1, BOLA2B, LAS1L, KLHL11, C9orf72, UGT1A6, MRPS11, FLVCR2, TRIB1, OSBPL3, MCIDAS, ZUP1, HSP90B1, INTS9, ALDH1B1, SNX22, OCEL1, ERRFI1, QTRT2, TMX2, SRRT, ZBTB21, CDC45, UHRF1, SMAD7, CELF1, RLIM, DLL4, CPTP, PLCXD2, SYTL2, UGDH, ARID3A, EPHA2, MFSD12, LYRM1, EXOSC2, ERCC8, CALD1, RGS16, RITA1, TNNT1, HSD17B10, INPP5D, FHL3, LSM6, LETM2, ADGRA2, CITED4, RCL1, MTA2, NAA40, RPS6KB2, KHK, ZBTB24, TRIQK, HM13, DIAPH2, IL10, MACROH2A1, TNFRSF25, RASD1, EMC9, DCAKD, RELL2, WDR43, KLK14, KRTAP2-3, WFDC3, CTPS1, TUBE1, ESCO2, CDKN1A, IFIH1, ALPG, IRF2BPL, MRPL4, HSPBP1, ADISSP, METTL3, AOC2, HNRNPM, DESI2, WDR12, MYL9, TSPYL2, KRT86, MB21D2, HTRA2, KRT81, CKAP5, RP2, KGD4, RBM15, BRD3OS, ATP13A3, AP1S3, ATP6V0D1, SYT7, CENPI, PER1, GRWD1, FBXO46, PFDN6, TEDC1, MCUR1, SIMC1, ADSL, UPK2, NNMT, TMEM250, PWWP3A, GSDMA, ABCB10, ERP27, LPCAT1, PANK4, PPP6R3, OTUD1, CLDND1, MAX, TRIM22, SSTR5, DCTPP1, PSMC3, PDCL, SLC36A1, RRAS, PABPC4, ZHX3, TMEM45B, JDP2, HGH1, ADA, USP53, PI4K2A, PLD6, RNF169, AMBRA1, IFRD2, CHTF18, ADGRF4, FAM151A, SNAPC3, ARHGAP10, ADM2, NOL10, H3-5, PAK1IP1, MAPK14, CEP152, SETD7, LCN12, SMCR8, SAFB, NOP16, MPZL3, RBM19, HS3ST6, LY6G6C, PFAS, MXD1, FLNA, VPS18, NABP1, DLST, TXNL4A, MAK16, HSPE1, STRBP, C1orf122, PRSS3, EBI3, ERH, MOB3B, DDB2, TXNIP, MSMO1, FZD4, SENP3, PUM3, GSTP1, TIMM9, WDR18, NOP9, SMIM29, EML2, KIF18A, ARHGEF2, SH2D5, PM20D2, MIER2, ACLY, DHX37, KCNJ11, AMN1, SIK3, CD24, MYC, RNF24, PMAIP1, ASNS, CDK5, KRT6A, SKA3, PRR14L, LTV1, RPUSD2, NT5DC2, ITPRIP, CDC42BPA, FBXO22, SLC68A1, LSG1, PPP1R15B, JPT2, ANXA8, DDX49, ZC3H18, DDX52, MYOF, NOC4L, UTP4, FDFT1, AMH, SIGMAR1, ATXN2, APOL1, EZH2, IFI44, XPC, TEX10, YBX3, RARS1, COL17A1, AHSA1, NDUFB11, BOD1, STK17A, TOMM22, CCND1, SOWAHC, NUDT22, UPF1, PCSK5, CCDC86, EFNB2, TMEM156, ADCY3, SESN2, TAGLN, HIGD1A, CUL1, FBXO10, PIGA, STX1A, XRCC3, MYL7, LDLR, MRPL12, CST2, GADD45B, RIOX2, KAT6A, LIAS, SRRM2, NOTCH2, HJURP, BACH1, GEMIN5, NDUFAF4, HMGB2, ATP6V1E2, DFFA, CEP162, PRPF19, RPP25, BCAS2, TLCD1, ABRACL, GMFB, CENPO, FOXO3, GGH, TMEM33, SYDE1, SAMD4A, ABCB6, IFIT1, TCOF1, PPARGC1B, ZNF142, GLRX5, POFUT2, ELP2, MKNK2, SYTL3, HSPG2, ANP32A, FOXK1, EFNB1, GEMIN4, TMEM186, PLA2G6, RAC3, KDM5C, C18orf54, DHX33, MRPL38, TMEM201, CPPED1, AURKAIP1, EMSY, H2AC21, CPSF3, RHBDL1, IGSF9, BTBD2, TRAPPC12, CLIP2, ZNF544, PTGER4, IFRD1, WDR4, IER5, SALL4, EIF3I, MRPS25, HSPA9, POLE2, PPFIA3, IMP4, TGS1, SLC7A6, TOMM40L, ZNF524, GLRX2, AARS2, FOXN2, SSB, CLN6, STOML2, CCNK, MT1X, TRIM5, MED12L, MCM4, ISG20, THAP9, MICU2, RRP9, UBXN7, CLSPN, RBCK1, DES, UAP1, NAA15, ICMT, NAB2, MYO18A, TMX1, SLC4A2, ARMC6, LRR1, DUSP4, EIF2S1, DDX46, METTL25B, TWF2, CALB2, RSU1, SRSF3, GPRIN1, RUMY4, EPPK1, DNAAF2, TCP11L2, SLC37A2, NCAPD2, DGCR8, BAG1, NEDD8, RSAD2, RFT1, DUS2, NECTIN4, ZSCAN32, PDCD6, ELL2, CCNG2, RRP15, PELP1, SNRNP25, GPR157, GPR50, TUBB2A, NEK2, NOL6, URB1, DKC1, PIM2, PACC1, FMNL2, CARM1, CATSPERQ, PUDP, PPRC1, EXO5, STK4, MRPL16, H3-3B, WDR54, NFAT5, VSIG10L, BRD3, ZNF692, USP10, SPANXN3, PRSS35, RPF2, STARD4, ZW10, LSM4, NADK, VANGL2, CMSS1, SLF1, GTF2E1, TRAM1, ZNF37A, IER3, SARS1, KLHDC4, SHQ1, POLR3D, TTC5, UTP11, TBL3, RPL36AL, TCP1, TOR1AIP2, FAM111B, MCL1, CYGB, ZNF841, TIMM23, RRS1, NAF1, MCM10, EFEMP2, UPK3BL1, TMEM39A, GSKIP, IL17RA, MUS81, MYBBP1A, PPM1G, GTPBP4, IGFBP6, EXOC4, SAXO4, C21orf58, ALPI, FAM135A, MANF, TICRR, ICOSLG, FTH1, NUFIP1, NPY4R, BRD2, PHLDB3, LIFR, RHBDD1, JMY, RFC2, LRPPRC, C19orf81, PAK4, SLC7A11, EPOP, DIMT1, VDAC2, NAA50, LRP3, WDR46, PARD3, TFIP11, MIEN1, WDR81, BTBD7, ELAC2, SMG9, LTO1, ZNF488, MIEF1, C22orf23, ABCE1, CNNM2, SCO2, CACYBP, PELI3, RBM28, POLDIP3, GEN1, POLR3G, ALYREF, SARM1, TIMM22, FXR1, DTYMK, EGR2, CCNA2, GTF2H2C, EIF3B, NMRAL1, DCAF4, NLE1, DNMBP, MTMR11, GINS1, PSG5, TIMM13, EDAR, POLR1A, NIPA2, KLHL30, FAM169A, UBC, PUS1, KRT74, CPLX1, VAPB, CSTF3, MANEAL, CNTNAP2, CLK2, TARS3, INAFM1, SLC35F6, OSGEP, SRCIN1, SMTN, ADAM17, FBXL16, SPAG9, COA7, H1-0, MACF1, TIMM8B, MAP3K12, XPO4, GLUD2, HEPH, RNF168, DNAJC22, MICA, MATCAP1, VARS1, SPTLC2, UMPS, EIF2S3B, RBMXL1, EMC1, AMT, HES6, MIOS, PDGFRA, EXOC5, HBP1, GCSH, CPT1C, CDK2AP2, CDH17, MRPS12, LAGE3, LLPH, TTK, ACKR2, CAPRIN2, PSG6, RAB35, HNRNPAB, ANTKMT, LRRC8A, DDX1, ELOA, ZC3H4, EIPR1, TTBK2, ZNF165, RGPD2, NOLC1, SLC31A2, GEMIN7, CALR, HYOU1, GARRE1, SSBP1, SUGT1, IRF6, DHPS, C1QBP, NMD3, TBCCD1, VTN, POLR2I, ZNF593, ZC3H14, PHLDB2, NSUN5, AOPEP, OASL, MRPL23, RIC8A, ATXN7L2, NHERF1, TCF20, SLC5A3, NR1D1, IGF2BP3, CDC25B, SIVA1, RPP38, MCM3, SLC27A4, DDX19A, DCP1A, ATP6V0E1, ANKS1A, ITGB1BP1, PITPNA, PTTG1, PARD6B, UBE2H, ITGA7, SPATA2L, ANAPC1, FOXRED2, GINS4, BMS1, C11orf68, ZNF678, DQX1, EXOSC7, R3HDM2, TTL, ACER2, ENC1, AHCTF1, DCUN1D3, DDX31, SLC71A2, C11orf24, KRTAP3-1, HAPSTR1, GSTCD, CCDC9, SLC2A3, FBXO30, H1-10, BCL3, TMEM50B, PSMG3, IRF7, FARSA, POLR3A, CDC37, CST4, GGT1, CERK, HES2, TERT, FKBP1C, SMAD6, LRRC45, BYSL, ZBTB7B, UHRF2, ABCF3, NOS2, NR4A2, GYS1, NUDT15, CDC42BPB, POMT2, TMEM179B, CREB5, KMT5C, NR2F1, TBX6, RIOX1, PPAN, NUP155, METTL27, ARL5B, LMBR1L, SPRY4, ETV4, AFG2B, SORD, CEL, SLC52A2, RAD51D, GDA, ZFP36, SLC19A2, DDIT3, UTP3, SGTA, CDK1, U2AF2, PSMD4, RADX, TIPIN, ATAD3A, GPR153, DSC2, IPO9, UBALD2, HBEGF, RDH10, TMEM81, ESS2, SLC46A1, ATP5MF-PTCD1, MTHFD2, XPO5, CBLB, JOSD2, UPK3BL2, MZF1, SULT1A2, SNAP47, GTF2H4, UBASH3B, DPP3, OPN3, YLPM1, MIDN, REXO2, ISG15, PHF21A, IPO4, RAD51B, TPCN2, RIN3, PYCR3, ABHD6, TMEM158, PRMT9, PRRG1, MAPKAPK3, UBE2T, PRPF4, CINP, MORC3, CEACAM18, ATF3, SP1, ATP6V1D, MYH4, NDOR1, SLC1A3, NID1, DOK3, HS1BP3, NCR3LG1, ELOVL3, GTF2H2, NPPB, KIF21B, MOGAT3, TIMM8A, BCL9L, EIF4EBP1, MAP4K5, PRMT7, RPL26L1, COMMD5, FASTKD4, MAGEB6, PPP1R18, LYPD6, SSRP1, MITF, TAOK2, PRXL2B, UBE2G1, FCF1, MTARC1, PEAR1, CSTF2, AMD1, TNFSF9, TAF1D, WDR5, KIF24, CARS2, DKK1, LEPROTL1, ASIC3, EIF2B4, GTF2H1, PDIA4, DOHH, DFFB, KPNA6, TEX19, MYO1B, CRELD1, FAM86B1, DPYSL3, C20orf144, THRB, MSANTD2, CARS1, TRUB2, RTKN, ZNF48, EXOSC4, FLYWCH2, WARS1, BOP1, LBR, EIF1AX, CEP85, RDM1, SIM2, UBL7, PSME3, CERS5, MTRR, TOMM40, ATP5PB, AKAP5, DBNL, SPANXB1, TESK2, PLAUR, GOPC, ROBO3, NOTCH1, MAPK15, FBXL6, MRPS17, IVL, SLC25A13, RABEPK, NAT10, E2F4, MRPS6, ADSS2, BTG3, MTMR4, GRB7, N4BP1, RENBP, CCDC18, PTGS2, MEN1, ATG16L2, HEATR1, COPA, BAZ1A, CD276, SLCO4A1, ACTBL2, HADHA, LAT2, DRD4, PIM1, C1QTNF12, ALDOC, EVI5, JPT1, RAD54L, ZC3HAV1L, WDR1, TTC4, ZBED2, CUL4A, SRSF2, MAMDC2, CDSN, CIAPIN1, EIF3A, MATN3, POLR1E, POLR3K, CD274, HPS6, SGTB, RMI2, B3GALT6, EIF5A, RANBP1, ATP5MC3, COMTD1, KIAA0930, AGTRAP, CBR3, RPL7L1, APC2, KYAT1, UGT1A1, MRPL21, ETF1, ASCC3, SLC5A6, ZNF672, FLG2, EPHA4, CENPX, HMGN5, XPO6, UBE3C, PPP3CA, KMT5A, GCNT4, ZFYVE26, RASA3, UBE2S, NLGN2, SLC22A23, KIF2C, WEE1, IARS1, ALOX12B, SOCS2, ABCF1, LIG3, FAM110A, PRELID1, PHB1, ONECUT2, MOCS3, CPOX, KREMEN2, SH3TC1, DEFB103A, COA4, REN, ORC5, HRNR, FANCB, USB1, TSR3, SCO1, FBXL20, STS, POLR3H, TRMT112, NASP, WNT10B, SF3A3, HMBOX1, MCM7, EID3, GFPT1, BRCA1, TTC27, PPM1K, DIPK1A, PADI1, PLK3, SRSF8, SURF2, CLUH, SRSF1, AGER, RPTOR, MRPL52, CRCP, MRS2, FOXO6, CHD8, TRIP10, DNAJB11, PLEKHH3, CCT5, LYPD3, PXK, ZBTB5, ATP13A2, ADORA2A, SELENOI, TFDP1, KPNB1, NUP88, HDAC5, CCNL1, CES1, ATRIP, TRIP13, CAD, BOLA2-SMG1P6, SKAP1, DOT1L, COPS9, ZC3H12A, BIK, PITPNC1, TRMT61A, ANKRD17, IGF2, SLIRP, IL24, ZBTB32, TRIR, MAEA, WDR74, RNFT2, ACVR2B, PIDD1, OSER1, CNIH1, AMER1, FAM193B, TTF2, SEPTIN11, TNS4, TMEM141, PINX1, PLCXD1, IRF8, BCL10, BCS1L, FUS, RASL11A, CHCHD10, TMEM41B, RER1, SOWAHB, LYAR, TCEANC2, ANAPC4, TMEM68, CBS, GPATCH4, EBNA1BP2, POLG, CYTH3, PDF, NDUFAF2, AIP, LRATD1, DDB1, CD83, FLYWCH1, STK11, MPV17L2, FTCD, SMC6, APOBEC3H, JMJD4, SLC25A39, MTCL1, STXBP6, NUP85, SLC26A6, GMPPB, ABCA12, CCDC85B, ARHGAP29, CNTNAP1, KDM6B, NOS1AP, ZWILCH, POLR2F, BTG2, ZNF670, DNAAF5, RAPGEF3, TNFRSF10B, GNAZ, VSIG10, AQP11, FRMD8, AKAP10, DROSHA, UCHL5, PDCD5, DLAT, HSPA4, TRIM27, MAP1B, ZNF609, PTPDC1, MICB, BICD2, ASAP2, COQ8A, DRAM2, ZNF17, TMEM52B, SLC25A32, TACO1, MATN2, HPDL, ACOT1, ST6GALNAC3, FDX2, BCCIP, UTP14A, ZNF550, FOSL1, RBM14, PSPH, STARD7, SULT1C4, RFXANK, FRMD6, GPC4, POP7, CCNB3, DDX60, SPANXA2, PCNT, CEP128, ABHD17A, GLIPR2, MRPL20, GNA12, GCLM, PRPF38A, C11orf98, ATP9B, PLXNA2, ACYP1, GTF2B, BRF1, CHAC2, POC1A, KIF3A, CDX2, EME1, FASTKD3, IFT56, IDI1, UTP6, CTR9, NUP62, ABCB9, PRKAR2A, C9orf85, MARCKS, RUMY2, FAS, DNAJC11, RAI14, OTUB2, AIRIM, KLHL5, ZNF584, EIF4A1, PDSS1, ZNF337, PSMC3IP, AKAP1, PPP1R26, WDHD1, HSPA13, COL13A1, CD22, COASY, CLP1, SYNCRIP, DHODH, S1PR2, KIFC1, EGR1, DCP2, FUOM, RRP12, PRDM2, TEDC2, GOLPH3L, USP38, MFSD2A, AKR1C2, POLD1, TMEM8B, RCCD1, SAAL1, ABI2, MTHFD1, ISG20L2, SAPCD2, MLLT1, LURAP1L, TNNI3, HCFC1R1, SPOUT1, IKBIP, LRRC4B, HNRNPU, CSRP1, TENM3, CHLSN, TIGD5, ZNF823, FOSB, ALPP, DPH2, LRWD1, NKAIN4, SPDL1, RPUSD1, ARPC4, SPC24, GATAD2B, RHOU, MYO1E, APOBEC3B, STT3B, CYCS, PSG2, POGLUT2, ANKHD1-EIF4EBP3, ZNF143, ZFHX3, SAT1, DNAJB9, ZNF329, OSBP, THRA, DOC2A, FAM220A, CITED2, SLC20A1, BDKRB2, ABLIM3, CLIC3, POLR3E, NOP2, RTCA, PSMA3, DUSP10, TRIM6, PRF1, PSAT1, THAP11, UACA, YWHAQ, MAP3K5, SAMM50, DAGLB, HERPUD1, SPIN4, CHD7, HPGD, MYNN, WDR55, STK25, FBXO5, SCML1, MDN1, NUP42, PIGQ, SRGAP2B, HMOX2, NOP14, DDX55, RRP7A, MARS2, STRIP2, WDR3, BRCA2, S100PBP, SRGAP2C, KRI1, RPUSD4, RECQL4, NUP35, TLE3, SF3B4, PSMG1, DICER1, TOMM5, SPATA33, KIF26B, PRRT2, KLHL17, SIX4, BIRC7, IGF2R, HSPA5, FGFR2, CCN2, PTRH1, FIRRM, APOD, IFIT2, CRIP1, DPF1, PNPT1, KCND1, UQCC3, SH2D3A, CLDN6, PPM1M, APOL2, THAP3, GINS2, SEC14L1, TSR1, RTN4IP1, PSG11, CREG2, MRM2, PIM3, PRDM1, ZC3HC1, TOP2A, NPM1, MAPKBP1, CLTA, RAPGEF6, PLK2, EIF4A2, MEIS3, EXOSC5, PPP1R12B, DCUN1D5, SLC38A9, FLAD1, FRMD4B, PDE8B, TRAF6, KLHL15, RSRC2, IMPDH2, NUP160, NEK4, SLC7A7, GRPEL2, FUT4, CCNF, TRABD2B, RHEBL1, ERFL, CEP104, RUMY3, MUC13, LACC1, DNAJB4, PIK3C2A, PALM2AKAP2, PAQR5, RIMKLB, PEX3, XPOT, PSG4, SUGP1, SDF2L1, UBE3D, SUB1, NOL9, LRRC61, TBP, RUMY1, FBXO8, FXN, TNKS, CKS1B, TMEM132A, HIRA, RAD51C, NUDT5, NUAK2, APOE, NFE2L1, LCE1E, CDC27, SLC25A19, NCDN, ZBED6, SUPT16H, SPAG5, MRPL58, GDF15, CPA4, PRKDC, KAT14, NOC2L, FIGNL1, DTL, TMEM70, CTU2, APEH, CDK10, VIPAS39, PIAS1, SEMA4D, NOP56, IFI30, ZNF239, FTSJ3, CALM3, ADAT3, SPTB, FBXL18, PPP2R3B, SERPINB2, DHX9, EIF3C, SNAI1, EID2, PRMT5, DGKA, JAGN1, TMEM203, NCLN, OTULINL, TUBB, ASB6, TRMT1, MFAP3L, RRM2B, FGD6, SACK1G, SUSD2, PITX1, KAZN, ARHGAP19, ADARB1, FLG, HEG1, EIF5AL1, PPP2R1B, MINDY3, PPIL2, TBL1X, FARSB, VRK1, TDG, THAP1, ALOX5, CEP76, RAD51, C4BPB, METTL8, COX16, H2AX, DNMT3B, PAN2, NDUFAF7, DDX10, GDAP1, PPP2R2A, PHLDA2, AIF1, TKT, KLF9, KCNJ4, CXCR5, NUDT2, PRKAB2, INSIG1, KLF10, AKR1C3, DDX27, TRPM7, TXNRD1, APOA2, TRAPPC2L, SPRR2D, TMEM143, REXO4, MED22, BOK, CRABP2, FABP5, LCOR, VPS53, LNX1, SRM, MYEOV, REPS1, SF1, CCT3, CYB561D2, CTNS, CORO6, TMEM92, EIF4A3, H2AJ, AP3M2, TTYH2, CHEK2, MED13, SLC30A1, CEBPB, WDCP, MSN, EIF1AD, EGLN3, BORCS8, GKAP1, ALG3, AARS1, NVL, WDR27, PUS7, ALKBH1, DAB2, CRIM1, ATOX1, GMPS, KLHL18, DDX56, ANXA8L1, PCNX4, NR4A1, RTN4RL2, POLDIP2, TRMT61B, CCDC74A, ICE1, HMBS, TANGO6, MTFR1, DOC2B, GOT1, DDX21, NLRP7, SLC16A13, ATAD3B, IFIT3, NUCLEOLIN, POMT1, MPIG6B, PAPOLA, MSRB1, RUVBL2, NSUN2, PLA2G2E, HSF2BP, PTPN14, GGCT, NOC3L, DUSP2, RC3H1, RSL1D1, ZBTB34, ABTB1, API5, RGS8, SNN, SF3B6, LOXL3, NDUFB9, MT2A, BICD1, COL4A6, CRKL, GDPD3, TMEM177, RPS19BP1, SBSN, PREB, APEX1, CCDC137, CEACAM6, ZNF697, ZNF341, PHOSPHO1, DBP, C19orf25, MTAP, MAP6D1, YAE1, PNPLA6, RAB10, TRIM38, UBE2C, DMRT1, COPS3, NOCT, URB2, ATP13A1, TOLLIP, KNOP1, CIPC, CEP57L1, COL4A1, ZNF114, RHBDD3, GCHFR, GNRH1, NME3, OLR1, SHARPIN, TM2D2, DDX28, SMIM13, NAA80, SH2D2A, ULK1, MCAT, HSDL2, MRTO4, NUP188, FANCA, CIDEB, AEN, TELO2, SERTAD1, TMC6, CDCA5, GADD45A, PDCD11, THOC5, TEAD4, SMURF2, SHC1, LRATD2, SEPTIN5, PSRC1, SEMA5A
Column: mbio.00655-22-s0003.xlsx-AE_CL_vs_pc_CL-Unnamed_1

Genes (323): SEMA6B, POLR3K, CEBPB, LGALS7B, SYTL2, NUFIP1, PSG4, PHLDB2, MINDY2, CATSPERQ, GPAT3, PDGFRA, APOL1, SYT7, C19orf73, COL13A1, EGFR, AP1S3, SLC9A7, MTHFD2, BCL2L13, ST6GALNAC4, AKNA, IVL, DPYSL3, KRT16, IL20RB, CST2, ADM2, GRB10, NME1-NME2, POLH, KRTAP3-1, RADX, PPM1M, FABP5, SARM1, SYDE2, NRP2, PMAIP1, SESN2, MAGEA2, NLRP12, KRT23, ATP13A3, HEPHL1, TUBB4B, NCS1, TEX30, PSG1, ACVR2B, PSAT1, MIPEP, IARS1, SSTR5, KIAA0930, TRABD2B, CREG2, JDP2, MAGEB6, ELOVL3, ANKRD13B, G6PD, MARS1, EIF4EBP1, FDXR, ADGRA2, GLS, FGD3, ID3, TRIML2, PSG11, CORO6, BLTP3A, WARS1, PCK2, METTL27, KRT86, IGFL2, SPANXB1, NR2F1, XPOT, KRTAP2-3, SLC1A4, APOA2, MGAT4A, CTH, PFKFB3, GSDMD, SLC7A11, LURAP1L, C1QL1, RAD51C, CD22, INPP4A, RASL11A, NKAIN4, CHI3L1, KLK14, CCDC71L, UGT1A1, SH2B3, MAPK15, MAP1B, HAX1, TUBE1, CENPX, FBXL16, ACYP1, CDC42BPB, FGFR2, ZC3HAV1L, SEPTIN10, BTBD19, TTYH2, ZFHX3, FXYD4, TENM3, CHAC1, KIF21B, AURKB, LNX2, KRT81, EBI3, H1-10, SALL4, TNNT1, GDA, ECI1, RAB7B, GADD45B, NRXN1, GCNT4, PRKAB2, CDH17, ANKRD1, DUSP4, IRF2BPL, S100A5, VSNL1, JPT1, POLR2L, CEACAM18, CLIP4, ST6GALNAC3, LYPD6B, SNRNP25, ZFR, CDRT4, DCUN1D3, NFXL1, CD83, FEN1, FLG2, PTCHD4, UQCRHL, MOCOS, HSPB8, KIF18A, TCF20, CPA4, GABRA3, CD274, VSIG10, ALPG, LARS1, ARHGAP29, DHRS2, SOWAHC, CST1, NDC80, DEFB103A, DFFB, IRF8, GCNT3, NUPR1, C4BPB, MYL7, DMRT1, SACS, STK17A, INHBE, FAM151A, APC2, KRT83, PSAPL1, KRT13, IFRD1, ERVH48-1, LY6G6C, SOHLH2, PAQR5, NIPA1, EDA2R, PTGS2, RUMY1, KREMEN2, PRF1, HOXB8, ASNS, CKS2, TBC1D3L, SLCO4A1, PADI1, LIPG, ONECUT2, WNT10B, PAWR, FGF21, CYFIP1, BICD2, SULT1C4, SEMA5A, DKK1, CALD1, ZNF488, CEBPG, ZNF48, CARS1, BDKRB2, SRGAP1, UPP1, GPR50, AMN1, HOXB9, VTN, CD55, EFNB1, DOT1L, BOLA2B, AIF1, PDE8B, CBS, DCP1A, CRIM1, LPCAT1, RGS8, ATP8B2, TSSK6, DLC1, STRIP2, KLF9, GIP, PSG2, C4orf36, PSG5, PRSS35, PHOSPHO1, EDAR, SLC38A2, CST4, CD276, GRPEL2, HRNR, ZNF114, PTCD2, MTCL1, KLHDC7B, SLC19A2, RAD23A, POP1, PSG6, DNMT3B, SLC46A1, CNTNAP2, HSPE1, FLG, KLHL30, SPRR2D, MYL2, VSTM5, TERT, CCNYL1, SLF1, RGS16, PKIB, NNMT, NIPA2, RHEBL1, BIRC7, PPARGC1B, AARS1, TRIB3, VANGL2, HPGD, IGF2BP3, H1-0, HAUS4, OLR1, FANCA, ABCA12, RP2, RNF187, HES2, PIP5KL1, ALOX5, CYFIP2, MEIS3, ACKR2, CDK1, CBX4, RUMY3, CFAP263, KLF10, SORD, ATP10B, SLC31A2, SLC6A9, UPK2, RBCK1, CCNF, KRT34, APOL2, PDE4D, FILIP1L, GARS1, MACF1, PSPH, CCN1, NLRP7, TMEM278, IER2, NPPB
Column: mbio.00655-22-s0003.xlsx-BART_CL_vs_pc_CL-Differential_expression_p_value_and_FDR_0_05_BART_CL_vs_pc_CL

Paper: PMC9239068 (part 2 of 6)
